Paper: PMC12152354
Source: Rummagene, which extracts columns of genes from supplementary tables. Genes are given as human symbols even where the study used another organism, and not in the table's order.

Column: mmc1.pdf-14-Unnamed_0
Genes (38): ARID3A, ATP5F1A, ATP5F1B, BNIP3L, BTG1, CEP41, CRKL, DPAGT1, FASTKD2, FEM1C, FLNB, FOSL2, GBE1, KDM3A, KDM4B, KLF7, MIF, MOB3A, NDRG1, NUP58, OBSL1, PFKFB4, PIGA, PKM, PLOD1, PNRC1, SERGEF, SERTAD2, SLC35F6, SLC5A6, TBC1D9B, TENT4A, TMEM9B, TMSB10, TPI1, VCP, ZMYM2, ZNF292
